Paper: PMC10587933
Gene lists read by software from the paper's tables and supplementary files (Rummagene). Names were converted to human gene symbols, whatever the organism studied; row order is not kept.

Column: CAM4-12-19406-s001.xlsx-Supplementary_Table1-ACTOnco_Panel_Gene_List_440_genes
Caption: four pools of primer pairs targeting the coding exons of 440 cancer‐related genes (Table **S1**)  Table S1–S2  Click here for additional data file
Genes (32): ABCB1, ABCC2, ABCG2, ABL1, ABL2, ADAMTS1, ADAMTS13, ADAMTS15, ADAMTS16, ADAMTS18, ADAMTS6, ADAMTS9, ADAMTSL1, ADGRA2, ADH1C, AKT1, AKT2, AKT3, ALDH1A1, ALK, AMER1, APC, AR, ARAF, ARID1A, ARID1B, ARID2, ASXL1, ATM, ATR, ATRX, AURKA

Column: CAM4-12-19406-s001.xlsx-Supplementary_Table1-Unnamed_1
Caption: four pools of primer pairs targeting the coding exons of 440 cancer‐related genes (Table **S1**)  Table S1–S2  Click here for additional data file
Genes (32): AURKB, AXIN1, AXIN2, AXL, B2M, BAP1, BARD1, BCL10, BCL2, BCL2L1, BCL2L2, BCL6, BCL9, BCOR, BIRC2, BIRC3, BLM, BMPR1A, BRAF, BRCA1, BRCA2, BRD4, BRIP1, BTG1, BTG2, BTK, BUB1B, CALR, CANX, CARD11, CASP8, CBFB

Column: CAM4-12-19406-s001.xlsx-Supplementary_Table1-Unnamed_2
Caption: four pools of primer pairs targeting the coding exons of 440 cancer‐related genes (Table **S1**)  Table S1–S2  Click here for additional data file
Genes (32): CBL, CCNA1, CCNA2, CCNB1, CCNB2, CCNB3, CCND1, CCND2, CCND3, CCNE1, CCNE2, CCNH, CD19, CD274, CD58, CD70, CD79A, CD79B, CDC73, CDH1, CDK1, CDK12, CDK2, CDK4, CDK5, CDK6, CDK7, CDK8, CDK9, CDKN1A, CDKN1B, CDKN2A

Column: CAM4-12-19406-s001.xlsx-Supplementary_Table1-Unnamed_3
Caption: four pools of primer pairs targeting the coding exons of 440 cancer‐related genes (Table **S1**)  Table S1–S2  Click here for additional data file
Genes (32): CDKN2B, CDKN2C, CEBPA, CHEK1, CHEK2, CIC, CREBBP, CRKL, CRLF2, CSF1R, CTCF, CTLA4, CTNNA1, CTNNB1, CUL3, CYLD, CYP1A1, CYP2B6, CYP2C19, CYP2C8, CYP2D6, CYP2E1, CYP3A4, CYP3A5, DAXX, DCUN1D1, DDR2, DICER1, DNMT3A, DOT1L, DPYD, DTX1

Column: CAM4-12-19406-s001.xlsx-Supplementary_Table1-Unnamed_4
Caption: four pools of primer pairs targeting the coding exons of 440 cancer‐related genes (Table **S1**)  Table S1–S2  Click here for additional data file
Genes (32): E2F3, EGFR, EP300, EPCAM, EPHA2, EPHA3, EPHA5, EPHA7, EPHB1, ERBB2, ERBB3, ERBB4, ERCC1, ERCC2, ERCC3, ERCC4, ERCC5, ERG, ESR1, ESR2, ETV1, ETV4, EZH2, FANCA, FANCC, FANCD2, FANCE, FANCF, FANCG, FANCL, FAS, TENT5C

Column: CAM4-12-19406-s001.xlsx-Supplementary_Table1-Unnamed_5
Caption: four pools of primer pairs targeting the coding exons of 440 cancer‐related genes (Table **S1**)  Table S1–S2  Click here for additional data file
Genes (32): FAT1, FBXW7, FCGR2B, FGF1, FGF10, FGF14, FGF19, FGF23, FGF3, FGF4, FGF6, FGFR1, FGFR2, FGFR3, FGFR4, FH, FLCN, FLT1, FLT3, FLT4, FOXL2, FOXP1, FRG1, FUBP1, GATA1, GATA2, GATA3, GNA11, GNA13, GNAQ, GNAS, GREM1

Column: CAM4-12-19406-s001.xlsx-Supplementary_Table1-Unnamed_6
Caption: four pools of primer pairs targeting the coding exons of 440 cancer‐related genes (Table **S1**)  Table S1–S2  Click here for additional data file
Genes (32): GRIN2A, GSK3B, GSTP1, GSTT1, H1-2, H1-4, HGF, HIF1A, HNF1A, HR, HRAS, HSP90AA1, HSP90AB1, HSPA4, HSPA5, IDH1, IDH2, IFNL3, IGF1, IGF1R, IGF2, IKBKB, IKBKE, IKZF1, IL6, IL7R, INPP4B, INSR, IRF4, IRS1, IRS2, JAK1

Column: CAM4-12-19406-s001.xlsx-Supplementary_Table1-Unnamed_7
Caption: four pools of primer pairs targeting the coding exons of 440 cancer‐related genes (Table **S1**)  Table S1–S2  Click here for additional data file
Genes (32): JAK2, JAK3, JUN, KAT6A, KDM5A, KDM5C, KDM6A, KDR, KEAP1, KIT, KMT2A, KMT2C, KMT2D, KRAS, LCK, LIG1, LIG3, LMO1, LRP1B, LYN, MALT1, MAP2K1, MAP2K2, MAP2K4, MAP3K1, MAP3K7, MAPK1, MAPK3, MAX, MCL1, MDM2, MDM4

Column: CAM4-12-19406-s001.xlsx-Supplementary_Table1-Unnamed_8
Caption: four pools of primer pairs targeting the coding exons of 440 cancer‐related genes (Table **S1**)  Table S1–S2  Click here for additional data file
Genes (32): MED12, MEF2B, MEN1, MET, MITF, MLH1, MPL, MRE11, MSH2, MSH6, MTHFR, MTOR, MUC16, MUC4, MUC6, MUTYH, MYC, MYCL, MYCN, MYD88, NAT2, NBN, NEFH, NF1, NF2, NFE2L2, NFKB1, NFKBIA, NKX2-1, NOTCH1, NOTCH2, NOTCH3

Column: CAM4-12-19406-s001.xlsx-Supplementary_Table1-Unnamed_9
Caption: four pools of primer pairs targeting the coding exons of 440 cancer‐related genes (Table **S1**)  Table S1–S2  Click here for additional data file
Genes (32): NOTCH4, NPM1, NQO1, NRAS, NSD1, NTRK1, NTRK2, NTRK3, PAK3, PALB2, PARP1, PAX5, PAX8, PBRM1, PDCD1, PDCD1LG2, PDGFRA, PDGFRB, PDIA3, PGF, PHOX2B, PIK3C2B, PIK3C2G, PIK3C3, PIK3CA, PIK3CB, PIK3CD, PIK3CG, PIK3R1, PIK3R2, PIK3R3, PIM1

Column: CAM4-12-19406-s001.xlsx-Supplementary_Table1-Unnamed_10
Caption: four pools of primer pairs targeting the coding exons of 440 cancer‐related genes (Table **S1**)  Table S1–S2  Click here for additional data file
Genes (32): PMS1, PMS2, POLB, POLD1, POLE, PPARG, PPP2R1A, PRDM1, PRKAR1A, PRKCA, PRKCB, PRKCG, PRKCI, PRKCQ, PRKDC, PRKN, PSMB8, PSMB9, PSME1, PSME2, PSME3, PTCH1, PTEN, PTGS2, PTPN11, PTPRD, PTPRT, RAC1, RAD50, RAD51, RAD51B, RAD51C

Column: CAM4-12-19406-s001.xlsx-Supplementary_Table1-Unnamed_11
Caption: four pools of primer pairs targeting the coding exons of 440 cancer‐related genes (Table **S1**)  Table S1–S2  Click here for additional data file
Genes (31): RAD51D, RAD52, RAD54L, RAF1, RARA, RB1, RBM10, RECQL4, REL, RET, RHOA, RICTOR, RNF43, ROS1, RPTOR, RUNX1, RUNX1T1, RXRA, SDHA, SDHB, SDHC, SDHD, SERPINB3, SERPINB4, SETD2, SF3B1, SGK1, SH2D1A, SLC19A1, SLC22A2, SLCO1B1

Column: CAM4-12-19406-s001.xlsx-Supplementary_Table1-Unnamed_12
Caption: four pools of primer pairs targeting the coding exons of 440 cancer‐related genes (Table **S1**)  Table S1–S2  Click here for additional data file
Genes (32): SLCO1B3, SMAD2, SMAD3, SMAD4, SMARCA4, SMARCB1, SMO, SOCS1, SOX2, SOX9, SPEN, SPOP, SRC, STAG2, STAT3, STK11, SUFU, SYK, SYNE1, TAF1, TAP1, TAP2, TAPBP, TBX3, TEK, TERT, TET1, TET2, TGFBR2, TMSB4X, TNF, TNFAIP3

Column: CAM4-12-19406-s001.xlsx-Supplementary_Table1-Unnamed_13
Caption: four pools of primer pairs targeting the coding exons of 440 cancer‐related genes (Table **S1**)  Table S1–S2  Click here for additional data file
Genes (24): TNFRSF14, TNFSF11, TOP1, TP53, TPMT, TSC1, TSC2, TSHR, TYMS, U2AF1, UBE2A, UBE2K, UBR5, UGT1A1, USH2A, VDR, VEGFA, VEGFB, VHL, WT1, XIAP, XPO1, XRCC2, ZNF217

Column: CAM4-12-19406-s001.xlsx-Supplementary_Table2-Unnamed_1
Caption: four pools of primer pairs targeting the coding exons of 440 cancer‐related genes (Table **S1**)  Table S1–S2  Click here for additional data file
Genes (9): CDKN2A, EGFR, KRAS, NF1, NFE2L2, PIK3CA, SMAD4, STK11, TP53
